Paper: PMC3707278
Source: Rummagene, which extracts columns of genes from supplementary tables. Genes are given as human symbols even where the study used another organism, and not in the table's order.

Column: v1.xml-Table_1-Methylated_Gene
Genes (21): ATM, BRCA1, BRCA2, CHEK2, ERCC1, FANCC, FANCF, FANCL, MBD4, MGMT, MLH1, MSH2, MSH3, MSH6, OGG1, RAD23B, TDG, WRN, XPC, XRCC1, XRCC5
